Paper: PMC7571483
Source: Rummagene, which extracts columns of genes from supplementary tables. Genes are given as human symbols even where the study used another organism, and not in the table's order.

Column: kez315_supplementary_data.docx-3-Gene
Caption: synovial biopsy explants has been previously published and is provided in detail in the **Supplementary Material**  Click here for additional data file
Genes (8): CCL3, CXCL10, CXCL6, CXCL8, GAPDH, IL12B, IL6, TEK
